Source: Rummagene, which extracts columns of genes from supplementary tables. Genes are given as human symbols even where the study used another organism, and not in the table's order.

Genes (16): APC CCND2 CDH1 CDH13 CDKN2A DAPK1 MGMT MLH1 PRSS3 PYCARD RARB RASSF1 SFRP1 SFRP2 SFRP4 SFRP5
Column: JCE2008-215809.nxml--Unnamed_0
Caption: The results of the item response model are listed in **Table 2**  Item response model for NSCLC promoter hypermethylation and covariatesItem response interceptsDAPKRASSF1ACDKN2AMGMTRARBSFRP1SFRP2SFRP4SFRP5CDH1APCPYCARDLAMAC2CDH13MLH1CCND2PRSS3Item response slopesRASSF1Latent trait mean effectsGenderMaleFemaleKRAS codon 12 mutationNo mutationMutation3p21 LOH FAL score0–0.3>0.3

Paper: PMC2858933
